Paper: PMC2814368
Gene lists read by software from the paper's tables and supplementary files (Rummagene). Names were converted to human gene symbols, whatever the organism studied; row order is not kept.

Column: v1.xml-Table_1-HDAC
Genes (5): HDAC3, HDAC1, HDAC6, HDAC7, HDAC4
